Paper: PMC8424232 (part 1 of 2)
Gene lists read by software from the paper's tables and supplementary files (Rummagene). Names were converted to human gene symbols, whatever the organism studied; row order is not kept.

Column: mmc102.xls-Sheet0-2000-2021_QIAGEN_All_rights_reserved; mmc103.xls-Sheet0-2000-2021_QIAGEN_All_rights_reserved
Caption: Supplemental Data 56
Genes (39): TIMP1, IL6, CCL20, CXCL11, IL1A, CCL11, IL15, CXCL5, MMP14, IGFBP6, IFNG, CCL3L3, MMP1, TIMP2, IL7, MIF, HGF, MMP10, CCL1, EGF, MMP3, IL1B, CXCL2, CCL25, CCL16, CXCL13, CXCL8, VEGFA, IGFBP7, CXCL3, IGFBP3, IGFBP2, CXCL12, IGFBP4, IL13, CXCL1, MMP12, CCL13, CCL8

Column: mmc23.xls-Sheet0-Unnamed_8; mmc83.xls-Sheet0-Unnamed_4
Caption: Supplemental Data 103
Genes (11): NRF1, TFDP1, ELK3, ETV4, TFAP2C, ESX1, BHLHE41, NFYA, E2F4, ATF1, SP4

Column: mmc37.xls-Sheet0-2000-2021_QIAGEN_All_rights_reserved; mmc32.xls-Sheet0-2000-2021_QIAGEN_All_rights_reserved; mmc36.xls-Sheet0-2000-2021_QIAGEN_All_rights_reserved; mmc30.xls-Sheet0-2000-2021_QIAGEN_All_rights_reserved; mmc34.xls-Sheet0-2000-2021_QIAGEN_All_rights_reserved; and 3 more
Caption: Supplemental Data 116
Genes (65): CACNA1B, FOXJ3, ERI3, NEDD9, ATXN2, NRF1, CASP1, BAG4, BAG2, NSG2, HSPA8, SH3GLB1, MYOD1, SERTAD4, SYNGR1, HMOX1, PTGER4, ACADVL, DLGAP4, CPE, SPECC1, BLK, PTPA, AZI2, BCL2L11, PPP2R2C, ESYT3, DLG3, PPP1R3B, CNIH3, CACNG7, KLF15, ACADS, SYNJ2, PPP1CB, SBSN, OSBPL3, PLXNA1, DPYSL4, PAX5, NEU2, GAPDH, PPP1R9B, SKI, FTH1, AMOTL2, BNIP3, BAIAP2, MBNL3, SPATA2, ABLIM1, GYG1, FHL1, RAN, E2F2, SH3GL3, EPB41L1, BIRC5, SOD1, CEBPB, CCDC12, BCL2, PHKB, BIN1, ATF1

Column: mmc93.xlsx-Sheet1-Symbol
Caption: Supplemental Data 47
Genes (249): JAGN1, SLC9A2, XIRP2, MYH8, SPARCL1, TTPA, PLCG2, AURKA, GSTM3, TRMT1, LGALS3BP, YBX3, COL11A2, KIAA0513, EEIG2, MYL1, MUL1, OAS2, THPO, NLRC5, SLIT3, ADCY7, AKT1, MED11, SHISA2, ANKRD29, ALPK3, BRCA2, GOLGB1, EGR3, BCL6B, DLL1, STBD1, IFIT1B, DMD, PTPRJ, RBM38, MYL4, PATJ, CREB3L1, NEK2, RADIL, OCIAD2, FNDC3A, NAMPT, E2F8, CDH23, FER1L6, QPCT, ZNF14, TNNT3, PDGFRA, TNXB, TP53I11, PDLIM7, LRFN3, IGFN1, DNPH1, TENT5A, OLFML3, ARHGEF26, SOCS2, GLT8D2, TNNI2, ISYNA1, PDZD2, SLFN13, ADAMTSL1, HAX1, OLFML2A, CNTRL, TSPAN2, ITGB3, MYL6B, CEP295NL, PTBP3, MAMSTR, RSAD2, ITIH5, PYGB, RNF213, PPM1K, RTP4, SDF2L1, XDH, RIGI, SMO, MOB2, LBX1, SERINC2, TTLL11, GPR137B, NTN1, CTXN3, IRGM, SH2D4A, CPNE2, DYNC1LI1, ANKS3, ODC1, DOCK8, ITGB7, PID1, AOC3, MEMO1, CCDC88C, LTBR, SEPTIN8, PARP12, LMO4, S1PR1, COL6A1, LY6E, IFI16, PLAT, TRIL, HLA-A, APBA1, PAG1, STXBP1, SELENOH, PARP14, IFIT2, ULK4, CEP192, ALDH1L2, SAMD9L, MYBPC1, FOSB, OBSCN, MYH1, STXBP6, ARID5A, IRF2BPL, B3GNT5, CCNE2, MOB3B, TNC, SLFN5, ANKRD23, FAM117B, DUOX1, THBS2, JMJD1C, ANAPC16, DOK7, SCARA3, COQ8A, EFNB2, LMOD2, WNT16, GNB4, PPP1R8, DDIAS, TRABD2B, KLHL33, MYH6, SLC16A3, NEXN, SMPD3, ART5, KLF12, TNFSF10, LTBP4, EFEMP1, DDX60, SHROOM4, PSPH, KIAA1217, PRICKLE1, GRAMD1B, CAVIN2, BOP1, CREB5, DNMT1, SVEP1, ADGRL2, DHPS, CNNM4, FOXO6, AHR, TIMELESS, COL12A1, KLF2, CPAP, ADAM22, ACLY, MN1, SIM2, B3GALT1, MKX, HSPB3, CDC50A, PADI2, GPT2, NR4A3, EFHD1, AAMDC, TAP1, DSEL, PLXNA4, SCTR, GNL3, ISG15, PHIP, FLNB, HSD17B7, DIO2, TMEFF2, CCDC91, DCN, STARD8, KLHL40, LIMCH1, CGNL1, AFDN, MYO1D, UNC5B, FBXO17, CNOT12, LEO1, E2F2, EIF2B2, SMOC1, SELENBP1, FOXC1, UBA7, MALT1, MMP2, MYH13, SFRP2, DBNDD1, TGFBI, IFIH1, IL17RD, PGK1, SLC30A4, CORO6, FADS6, PMEPA1, AKAP12, MCC, GBP6, TMEM252, SLC16A2, TLR3, BGN, MYOM3, AFF3

Column: mmc49.xls-Sheet0-Unnamed_8
Caption: Supplemental Data 3
Genes (23): UGDH, EPHA2, RHOT1, PABPN1, PSMD14, PPM1G, ECI1, EIF3K, GSN, RANGAP1, HSD17B8, TOLLIP, UQCRC2, CTSB, SLC25A4, AP3B1, YAP1, CD200, PSME3, ZEB2, DLG1, MCM5, CAST

Column: mmc85.xls-Sheet0-2000-2021_QIAGEN_All_rights_reserved
Caption: Supplemental Data 39
Genes (25): CENPE, BIRC5, AREG, HRAS, E2F1, RARA, KIF22, FOXM1, KIF14, DLGAP5, KIFC1, NCAPG, AURKA, KIF20A, KIF2C, GTSE1, TAL1, KNTC1, NCAPG2, E2F3, CSF2, NCAPD2, TP73, CCNA2, TTK

Column: mmc98.xls-Sheet0-Symbol
Caption: Supplemental Data 52
Genes (1682): SNRK, ILDR2, CD2AP, ART5, LGALS3, ARL1, CLSTN1, SCARA5, NTN1, NBEAL1, SDF2L1, GZMM, HSPB3, GFOD2, NXPH4, ATP6V1G1, FGF9, FGD5, ANKRD11, KBTBD8, BCL6B, UGP2, BBS2, ZNF454, ELF1, LGI1, RRP7A, KRT86, GPM6A, RPS20, ST3GAL3, CCNE2, CDC34, ACBD6, RPS8, CYYR1, CTSK, NLN, AKT1, BNIPL, PRR7, MB, BLOC1S2, PLAT, ACYP1, ENDOG, DDAH1, DAD1, PLEKHO1, DIO2, CABP4, TGFBR3, NRP2, EPB41L1, DZIP1L, RPS28, FAM78A, ING2, PLS3, DOCK7, CES4A, PES1, SLC25A38, GFER, CYB5R2, PPP1R8, XBP1, SAP30, ANKRD17, RAD50, CACUL1, PFKFB4, AVPI1, EN1, DNAJB9, SNX3, CDC16, PET100, IL15, SPNS2, SLC25A25, OTOA, EBF1, NAALAD2, KLF6, BCL3, MALT1, PYGB, ATP10D, S100A8, USP9Y, RIGI, RFFL, GALNT17, ELMO1, OGN, RASGRF2, NR4A3, SQSTM1, FZD1, THRAP3, PALLD, VCF1, C2CD3, ST6GAL1, COL11A2, GSDMC, MICU3, C1S, NFKBIL1, UBXN1, ANKRD12, AKIRIN1, CXCR4, SEMA3B, NAPA, SERPING1, DAB2, TMEFF2, SAP30BP, HMBOX1, GPER1, PCDHGC4, IMP3, MT1B, EIF3G, RPS6KL1, SH3BP2, MRPS34, TMEM132B, OCIAD2, BCL2L15, ABCA2, HLA-DQB2, PADI2, DNAJC6, NEK6, TRIR, CSF1R, MCC, ANAPC13, GBP6, SELENOW, TRPM1, BUD23, SLC26A9, CAB39, CEP350, C9orf50, SH2D2A, UBE2S, SOCS7, CDPF1, CARD16, SLC30A2, RANBP3, OBSCN, RAB39A, RNF139, CFAP418, SPAM1, PIM1, NUAK2, ARHGAP12, PEG3, GGA3, ZCCHC17, VAPA, ZMIZ1, COMT, AAMDC, SLC41A2, HIP1R, MRPL10, CES1, ISL2, FAT4, HYLS1, TRIM62, NHSL2, TMPO, C8orf34, SRCAP, APCDD1, AKAP5, POU3F1, WFDC1, FAM151B, FABP7, TSEN54, EIF4EBP3, LRPPRC, SNAP91, FOSB, SSH2, CCDC124, COPS5, DBT, CHIC2, NEURL3, DHPS, UTY, NEB, KANK3, CCDC91, PRRC2C, ITGB3, IL10RB, QPCT, ARID5B, PTPRD, GASK1A, GNB4, CCN3, CAPN5, RUNDC3B, OSR2, APP, HBB, PRKCD, GPR157, ANKRD9, GCK, TANC1, ATXN1, CYRIA, NTRK2, CALCA, ARF1, ADCYAP1R1, MTMR10, CNBD2, PIEZO2, SLC7A14, CFAP251, IRF2BPL, KLF2, MAP6D1, ABHD1, AQP4, MARVELD1, KMT2C, EGR1, AURKA, DYNC1LI1, POMC, MYH6, RIN2, CORO2A, FZR1, TEAD1, HMCN2, BAZ2B, CDKN2B, DACT1, ATOX1, LDAF1, JCAD, TEDC1, NANS, MAPK6, MAN2A1, TMEM184C, TENT5A, NOTCH1, CDO1, PLTP, MGA, PARD6A, MYL6B, CAVIN2, NKTR, TMEM240, LCP1, SMOC1, KDR, HOXA10, ZFP41, RASSF2, RANBP1, PKD2, NFYC, LAMTOR5, TBL3, CASP2, CCL2, MYH1, SKAP2, MED6, NEGR1, DOP1A, METTL26, ZNF385B, SNAI3, PI4KA, RAPSN, ARHGAP29, UCK1, KLHL33, SH3BP1, LAMA4, IGFBP5, BOP1, FOXO6, KCTD6, ITPR2, PLEKHB1, SLC27A1, PROSER1, HOMER1, MYH8, ARAP1, SZRD1, CST3, NOTCH3, DOCK4, CKB, CIB2, CUEDC2, NR1D2, GCC2, CNNM4, BCL7C, MND1, MRPL58, MAP3K21, KLHL3, COL24A1, MED7, SERINC2, KCND3, MYCBP2, DDX60, GLT8D2, MGAT4B, C7, TEX30, TP63, EIF2B2, HAX1, MKI67, BBX, ZBTB20, HLCS, CHD6, BHLHE41, HAUS3, INHA, KANK2, RAB40B, SMYD2, POLB, LYPD5, MED11, MICALL1, TWIST1, GADD45A, PARVA, PRRG3, UQCC3, RECK, SMCO1, RPS16, TET2, RSAD2, UBE2E1, FRAT1, ADGRE1, DUSP28, PKD1, SH3D19, GPX7, WIPF1, SVEP1, PSMG2, TAL2, CALHM2, CHD8, N4BP2L1, CEBPB, SLC1A7, SMS, CDK5R1, WIPF3, SUB1, MASP1, HINT1, BGN, CDC42BPA, COQ8A, GTF2H4, LACC1, RAPGEFL1, WDCP, MLLT11, SAC3D1, DPP4, RXRB, RFK, SLC61A1, PRTG, ERG, RASL12, SDF2, PLEKHF2, RPL36AL, SESN2, MRPL21, HACD4, PAGR1, PHF21A, UCP3, AP1S1, SCTR, EML6, C1orf174, EIF6, RCE1, MDN1, FARP1, NR3C2, CFAP300, TMEM131, MRPL54, RAN, B3GALT4, MYO18A, PSMD8, KLF13, MEMO1, TMEM183A, CCR2, ITPRIPL2, CRELD1, PDLIM7, TMIE, WASF2, POU2F2, NOTCH2, MIPEP, TNRC6A, PPM1N, EFEMP1, PCSK5, WNT16, STARD9, PDGFRA, CPNE2, PER1, RIMS3, PLCB1, TNFSF10, KIAA0513, ADGRL2, SCAMP3, ANPEP, NR4A2, PITPNA, CPAP, ANKS3, HS3ST5, DUOX1, FBXO22, MAP4, PLN, ARHGAP21, SAPCD2, FAP, GEM, CARD19, NOP16, SFRP2, PROS1, SLC22A3, FBLN2, TMEM41A, NCBP3, DDIAS, SLC12A9, GTF2B, MS4A8, NFKBIA, FZD9, ASB15, FOS, ACTR6, IGF1R, YRDC, CFLAR, MARCHF5, CGNL1, TGFBI, SLC41A1, SH3RF1, GASK1B, PITX3, VSTM2L, SLC47A2, SLC2A13, ANTXR1, PIGK, KMT2A, RXRG, BCDIN3D, C11orf68, SULF2, FGF14, LRIF1, CDH23, ARHGAP42, ITGA1, HLF, FYCO1, TACC1, LONRF2, MBLAC1, GOLGB1, ADORA2B, CPT1C, ARK2N, CUL7, METTL13, JMJD1C, MRPS24, PER3, GPC3, COMMD9, GET4, DDX39A, RASL10B, FBP2, KLF8, ALDH1L2, SGCE, FRY, SYT7, CD74, CD93, SHROOM4, AGBL1, CIMAP1D, MYO7A, SNRNP200, PHF23, PTPRS, PTPRA, LY86, OPTN, EBF2, KDM5D, TPBGL, FBXL5, SLC16A2, EDF1, MRPS7, RAPGEF2, ZNF608, ABCG4, SLC66A2, MTLN, ARX, AURKAIP1, RAB10, RPL13A, DYNC1H1, BICD2, APBA1, CNKSR1, IFIT2, HELT, AFF3, DDA1, CD200, ARMCX1, MAD2L2, LAMA2, ZNF681, UBALD2, DBP, AZIN1, CASTOR2, JPT1, PSMB5, PSMD7, EFNB3, TUSC1, SPTBN1, NLRC5, DNAAF9, RNF115, PHLDA3, SCN1A, PLEKHF1, COQ4, SPEN, SACK1B, FLNB, CLN8, AAK1, CTDSPL, LPAR1, ACSL3, NEXN, LRRC49, EFHD1, MOB2, FAM124B, EEF1AKMT1, ARHGEF10, MYF5, STBD1, CREB3L1, CDK12, TIMM17B, ITIH5, ELOF1, FTH1, KYAT1, SMC6, KBTBD13, BRDT, PDLIM2, MYO5C, HERC1, MYDGF, TRIM24, FRZB, IRF9, CCM2, HSPG2, MTCL2, LANCL1, MYO6, DLL1, ADAR, CTNND2, TNRC6C, FGF12, HNRNPM, SP1, SNED1, TRIM67, CGRRF1, ATG101, GSTP1, SFI1, DOCK8, IL17RD, DIDO1, KLHL29, RNF114, PSPH, MICAL2, LGALS3BP, VPS37C, SLC2A3, TRPC3, ITGA11, MAML1, CCDC59, PPM1K, FCHO2, AMPD3, PTPRR, PARP12, OLFML2A, FNDC3A, GNL3, DBNDD1, LRRK2, SERPINA5, SLC15A4, CFAP46, RPL35, MARK1, PCBD1, RSPH1, VPS72, RNF187, NFIB, SEPTIN6, NCSTN, THSD4, LY9, PILRA, H2AJ, AHNAK, DOK7, BANF1, PPIP5K2, SLC16A1, SLC25A24, FOXL1, BOD1, ADAM33, THBS2, FN1, SALL2, ATP6V1B2, MAN2B1, ANKRD13D, DAPP1, GRIA2, MYL4, SASH3, PTGDR2, FBXL15, YLPM1, UBA7, CCT3, ABHD17A, PHIP, TMEM245, INTS15, MUL1, SLC45A4, RPS6KB2, CCDC43, UBE2J2, APOH, GPATCH8, CIAO2A, DDR2, NOL12, HIGD2A, FOXO3, CYS1, NOP10, VWC2L, BMP3, KLHDC2, PEMT, HLA-DQA1, ERAP2, RYBP, SH3PXD2B, PITPNM3, SGSM3, GPR4, CITED2, KCNAB1, CCDC88C, ADRM1, EPG5, LSM4, SMO, FAM222A, RRAS2, ADAMTSL3, PPP1R3C, CIART, PLLP, EMC6, DFFB, CORO6, NPR1, TMEM8B, LTBP4, LHFPL2, FAM43B, TMOD2, TNFRSF14, TIMM13, POLE4, FBN1, GRIN2A, HOXA13, MTUS2, RFESD, CYP2D7, KLF4, SLC16A3, RADIL, CRAMP1, NLGN4Y, NFIL3, XDH, ACSS1, MYF6, MICAL3, CLCN5, MRPS10, MORF4L2, DNMT1, LRFN3, TPR, EI24, ITIH6, GABARAPL2, PPP2R2D, ZNF524, DUSP7, DMD, CRHR2, BBOX1, PARP14, PARP4, KCNC1, ALPK3, COL6A6, TIMELESS, NCOA3, CREB3, PTPRE, POLR2L, SLC43A2, ATG3, COL12A1, ALDOA, SHISA2, TBC1D20, WDR45B, MRPL23, PMEPA1, VWCE, MED12, LCMT2, UBXN10, AXL, STXBP6, VSIG10, CST6, PARP10, TIMP3, AJM1, TMEM192, AMOTL2, CEP295NL, ZNF445, BRCA2, WNT5B, AKAP12, NTNG2, SEC61B, LRRC52, SBF2, AKR7A2, EMD, CNTRL, TCFL5, ADAMTS16, TNXB, SPATA1, HECW2, ODC1, CHIT1, TNFAIP3, ATP6V1E1, ASAH2, ANAPC16, PEDS1, CREB5, PLP2, RBMS3, TRIM66, TAP1, TRRAP, DPY30, LRRC8B, DOCK1, PRDM16, PLA2G7, TVP23A, NIPAL1, HYAL1, ERRFI1, LTBP1, DTWD1, RRP36, PTGFRN, EGR3, OCIAD1, NOS2, TRAPPC4, AKT1S1, DHRS7C, SAP18, RPL7A, SLC37A2, NANOS3, TTC36, MRC2, KDM5B, SAMD5, OAZ1, TRMT1, SAR1B, PERM1, TNNI3, MT-ND5, NUDCD2, TNNI2, WDR91, FHL3, PHLDB1, IFT27, DIAPH1, GPR137B, TRERF1, PRDM4, RNFT1, ROM1, PSME3IP1, SAMD10, MRPL36, EIF1AY, CCN1, HTT, EFCAB7, FLT1, CDC50A, TMEM160, FADS6, KIF13B, MAGEA8, GLB1L2, PPP1R1C, ICE1, NID1, ARID5A, UTRN, MRPS28, ITGB7, TP53I11, PSMC4, SMDT1, RALY, GPC6, PFAS, BICC1, HDAC7, CHP2, ISYNA1, CHST9, BBC3, GMIP, DSEL, DOLPP1, MAP3K9, NIFK, CDKN1A, PIK3R6, RUNX1, TECPR1, AIP, ITGA2, UTP18, COL14A1, KCTD12, SH2D4A, CACNA1G, COL5A3, C1QL3, ISG15, IER2, MRPS11, TAF10, ADAM22, ING1, CCNJ, LARS2, PSENEN, EYA2, FLNA, ISLR2, PAM16, CACNA1H, SLC16A9, UTP20, TMEM140, FRMPD1, SPTAN1, SRGAP2, APOD, BOC, PAX5, MRM1, ZNF8, KLHL40, ATRX, MORF4L1, STARD8, GCN1, ATP23, SRP14, CNGA1, ACP3, NUDT18, SLC35E4, CEP250, CLHC1, SPCS1, TRPV1, CSF3, GADD45G, VIPR2, SLC35F1, PCMTD2, ACVR1C, MYO1D, XTBD1, UNC5B, H2AX, FMN1, NCOA2, UQCC2, RELB, VWF, CENPW, GPAM, GLI3, FNTA, ACLY, ADM, SOX4, PDZD2, EP400, SRGAP3, LIMCH1, SMOX, DCN, SNCA, EIF5A, PLPPR5, TRABD2B, TNS2, SLC60A1, MYBPC1, BMF, OAS2, ADAMTS4, HDAC9, CHST14, BAP1, TRIM56, CPTP, PHC3, SDC3, BICRA, SH3RF3, DUT, MRPL15, CORO1C, LCOR, PAPLN, SAMD1, IGFN1, NOL3, CDC25C, UCP2, ZFY, DKK2, PMEL, RASIP1, TNC, TMEM11, BRD9, SHE, P2RX3, REX1BD, MAP1LC3C, LRFN2, CHRAC1, ADAMTSL1, ABCA1, BOD1L1, ADAMTS12, NOB1, VPS13C, TENT5C, SFRP4, TPGS1, EIF5B, SLC30A4, DIP2A, SSNA1, NXPE4, DOCK9, HECW1, POLR1H, FBLN1, INF2, EPAS1, C19orf25, MDM2, DNPH1, SERPINB6, FBXO17, DOCK5, ARHGAP9, CHCHD4, IRF7, TNK2, STOX2, CHRNA10, LARGE2, EVC, HLA-DRB5, SYNGR1, STXBP1, THOC7, HOOK3, DNAAF10, PML, TMEM134, FOXK2, SLIT3, GLYCTK, MT2A, PLEKHA5, DOHH, SASH1, UBE2D2, IRX5, ZNF704, VPS13D, PIK3C2B, PAG1, SEMA4A, CNOT12, ARHGEF40, BASP1, ENHO, AMD1, MRPS6, LIX1L, ANTXR2, OLFML3, SPARCL1, HLTF, UBL3, PID1, VRK3, CDH5, ORAI3, IER3, IFIH1, SPINDOC, SAV1, TRPV3, MYOF, HDAC3, NEK2, POMK, MAP1LC3A, PARK7, WTAP, ANGPT1, GOLPH3, LAMC2, MMP3, DUSP5, BBS1, TTC1, S1PR1, LIMS2, CHCHD2, NNAT, FRYL, MTX3, ACOT2, CLN5, MKX, MICB, C12orf75, CTXN3, AHR, TRO, PAN2, RNF213, DCP2, NQO2, PDE4A, HSPA2, SYN1, AMHR2, PFDN2, CIAO2B, CDC42BPB, ZNF467, AGRN, HOXA3, AMER1, MALSU1, ARG2, XIRP2, ANKRD23, KRT19, SDSL, RTP4, TOB1, DNMT3A, TBX3, PACS1, PUF60, BMAL1, COL6A3, SLC14A1, LVRN, ATP2B4, HMOX1, DEXI, SNAPC5, ZNF519, AP1M1, CLTB, PIGX, CCDC88A, ATF7IP, PRXL2B, DNAH3, TBKBP1, MYL1, PCNT, NFAT5, ASB18, DGAT2, MTARC2, ZC3H13, DLC1, DOCK6, SMARCA2, QDPR, EIF1B, ZNF14, SH3KBP1, AVEN, CCL25, SLC28A2, GPR179, TEF, ABCB1, RB1, ADGRA2, GSTM3, ZNHIT2, IL20RA, TRIL, PHEX, E2F8, IFT25, STEAP2, RNASET2, NAV2, NHP2, GPC1, NUFIP1, DOP1B, ADAMTS1, TSPAN18, PTP4A2, RAVER2, VCPKMT, RBM38, KMT2D, NREP, ARRDC4, SLC6A6, MYOM3, CD151, PIH1D1, PTBP3, NR2F6, IRGM, TRMT9B, HSD17B7, MAB21L2, RAB5IF, TMEM252, FAM217B, CIITA, LTBR, TXN, ATCAY, APLN, BDP1, NODAL, C15orf61, P2RY1, ZFAND5, TEX264, BPTF, BMP1, DOCK10, CXCL3, MKKS, KCNK6, DDX3Y, CEP192, SLFN5, NINJ1, VMP1, SELENBP1, AFDN, EPHB3, TUSC2, ROCK1, F11R, S100A9, LNPK, LMOD2, SLC45A3, POGLUT3, STAB1, OLIG1, RPL18, ABCA8, ADGRF5, GGT7, ALKBH6, ERFE, PLXNA4, B3GALT1, ALPL, RGL1, TMCC3, RPP30, SIGLEC1, PLEKHO2, DPYSL3, SELENOF, TMUB1, DRAP1, PRSS23, COL5A1, PFDN5, RIPK1, GDF10, TMEM266, RGCC, LBX1, SEMA6A, MRPS18B, MDGA1, PGP, TNNT3, TIGD4, TFRC, PTPRJ, MAOA, NTAN1, PRADC1, DNM1, TTPA, BMP6, LAPTM4B, PLAU, PTPRT, NAMPT, RALA, TYW1B, COL6A1, KLHL38, CCND2, GFOD1, ZNF511, TLR3, ATP6V1D, MYH7B, EGLN2, KITLG, TUBA8, VPS13B, DCAF7, ANKRD29, PDK4, ACAD11, EMC4, SOD1, UBTD1, RBFOX2, AOC3, GPR146, DMAC1, SLC43A3, PPP1R1A, MT1E, MGMT, TMEM182, ARRDC3, CHD2, ATP6V0D1, SCARA3, EEIG2, MN1, BEX2, SELENOH, CCDC190, CC2D2A, TDRD12, PDZRN3, RBM48, MAF1, ADAMTS17, ZNF292, E2F2, TBC1D2B, ANAPC1, MAP2K2, CITED4, CRISPLD2, ZMYM3, CLCN3, BCAN, B3GNT5, NDRG4, CSF2RA, DAAM2, FLRT2, DDI2, ST7L, CDIP1, PXDN, TRMT112, EFNB2, VWA2, RBMS1, CERCAM, RPP25L, SLC22A2, ALS2CL, SOCS2, NSUN5, RABGEF1, TGFBR2, LINGO3, SLC5A9, CDK11A, KIRREL1, IFI16, IFIT1B, MYH13, MRPL34, LTBP2, ARHGAP31, SCARF2, SIM2, HSPB8, MOB3B, ABCA3, GPT2, CD82, CCNQ, MMP2, ITGB6, DNAH12, SAYSD1, RTRAF, SAMD9L, ADAMTS2, CPT1A, USPL1, SARDH, SLFN13, C18orf32, MAMSTR, KLF12, EGFL6, MAP3K5, HFE, IRX2, NFRKB, LRRC42, C1orf53, HOXC11, ARHGEF26, TUBB4A, MYZAP, GCLM, MSRB1, DIMT1, PLK2, CUTA, ASB5, ATP6V1F, KLF15, TOMM20, ANKRD37, TIMP2, MYC, PRICKLE1, ZNF117, ASAP1, XPO5, EFL1, GGCT, CTSS, DMTN, PPP1R16A, TNFRSF10B, SLC5A3, HIVEP1, TTLL11, COA8, RPS4Y1, MISFA, NMUR1, FOXC1, HOXA11, ALDH2, TPH1, PAQR9, DZIP1, ZFP36L1, SGF29, KLF9, SLC9A2, SCN4B, TACR3, FAR1, BBLN, SELENON, CRYBB3, RAD23B, LAYN, DCAF10, NETO2, CCDC174, TAF1, SMARCA1, PNISR, GRAMD1C, MIF4GD, KRT80, OSTN, MYADM, HEXB, VGLL3, CPVL, LY6E, MYLK, TNFRSF12A, TUBB2A, RET, PGK1, FER1L6, KIAA1217, FBXO21, NTMT1, RAB42, MYOC, ACSF2, ENSA, ALG2, SSUH2, FREM1, GABBR2, PLCG2, TJP1, LMO4, ANXA7, ZNF771, FBXO34, GRAMD1B, KLF11, EPB41L2, ADCY7, GJC1, FMO2, TEK, RPL14, TNIK, SLC25A30, PEBP1, CRLF1, PATJ, GOLGA4, LMTK2, ZNF423, PPP4C, SEPTIN8, SLC36A1, TMEM52, ZNF444, CCDC85B, ZDHHC12, RNF145, CORO2B, FAT1, ITGB8, RPH3AL, DLGAP5, ARL6IP4, SCYL1, ECM2, NUMA1, FAM117B, SENP7, HLA-A, PRICKLE3, IQCE, SHC2, ATP13A5, CLDN5, PLAA, KIRREL3, SMPD3, ABCA9, RIC8B, ARL2, SNTB1, SLC1A3, FBXO10, OPLAH, MXRA8, THPO, SETD9, PELO, PDP1, TENT5B, NSMCE2, KMT2E, DCPS, CXCL12, SPX, UTP11, CTSD, LEO1, GPX1, FAM8A1, TCIRG1, RNF144A, FNDC5, OGT, NRXN1, AFG2B, KCNB1, IRAK1BP1, LASP1, IL12RB2, ABHD2, HERC2, HMGCLL1, ANKEF1, ADAD2, CTTNBP2NL, SEC14L5, SPSB3, RASD2, MYL3, CALCRL, GALNT4, FADS2, GAPT, TRIM63, TSPAN2, NEBL, TMEM42, SAMHD1, PREX2, TAPBP, FTL, RPL28, MIF, DGKZ, ULK4, ZBTB8A, CXCL2, PLA2G4A, DHRS1, MKNK2, TPD52L2, TUBD1, CLIP4, SLC25A42, ZMYND19, NFIA, SLC35F3, TOP2A, LRP1, BTG2, RPL10, C1QTNF1, YBX3, JAGN1, AIMP2, CCDC3, SPRYD7, MIA2, RNF122, NGDN, DUSP29

Column: mmc98.xls-Sheet0-Ensembl; mmc96.xlsx-Supp_Table_50_Fig_7A_HumanC-Gene_id; mmc96.xlsx-Supp_Table_50_Fig_7A_HumanC-geneID; mmc100.xls-Sheet0-Unnamed_3
Caption: Supplemental Data 52
Genes (373): MAB21L2, CCDC190, RASL12, CDK5R1, EIF1AY, ALS2CL, POU2F2, MYF5, SLC16A1, CPVL, LACC1, TRIM66, MDM2, NRXN1, SACK1B, TCFL5, RUNX1, TEF, UBXN10, MAP6D1, LRRC52, EFCAB7, TENT5A, CCL2, BEX2, CXCL3, CHST9, CKB, NFKBIA, NEBL, CES4A, ALDH2, SLC7A14, MND1, TYW1B, SAPCD2, MB, CSF3, TMCC3, AJM1, ING2, MT2A, LRRC8B, PAX5, BTG2, SLC36A1, TMEM52, NR1D2, SOCS7, SCN4B, TMEM182, ACOT2, AAK1, GSDMC, SEMA4A, ABHD1, BNIPL, LAYN, BHLHE41, OPTN, BOC, MAP3K9, DBNDD1, CHIT1, SPX, TEDC1, BBOX1, RPH3AL, LAMC2, SLC25A30, FABP7, INHA, SLC22A3, CORO7, EIF4EBP3, SLC16A3, POMC, NLGN4Y, SNAI3, FADS2, COL24A1, VWC2L, NMUR1, SLC9A2, TOP2A, ZFY, TNFRSF10B, C1QL3, HS3ST5, POU3F1, BCAN, DDAH1, ANGPT1, KLF13, FTH1, NDRG4, LONRF2, SLC45A3, SLC35F1, MYC, PIM1, CALCRL, KBTBD13, PILRA, SMOC1, PTPRD, MMP3, DDX3Y, MS4A8, FAM222A, CXCL2, TNFAIP3, PLPPR5, SOX4, VWA2, CDC25C, CPT1A, MT1E, KLF15, CXCR4, SLC26A9, VWCE, IRF9, PRSS23, DBP, SSUH2, ITGB6, C15orf61, HYAL1, NUTM2A, IRX2, SNCA, CDKN1A, HOXC11, TMEM140, SPEN, SLC1A7, TRIM63, PITX3, MAOA, SMCO1, HLF, KITLG, ZNF8, SLC47A2, LY9, CARD16, STOX2, FZD9, FBXO10, GRIN2A, PCNT, GRIA2, ZNF681, DNAJC6, CYS1, CD93, ZFP36L1, GLYCTK, SDSL, CLCN5, SLC25A25, DHRS7C, RASL10B, FNDC5, ANAPC1, PTPRR, SLC30A2, SNAP91, MRPS6, GPER1, TMIE, DSEL, ERFE, KRT86, UTY, RPS4Y1, CORO2A, EML6, FAM78A, CALCA, SLC22A2, LARGE2, RASD2, APCDD1, LINGO3, PPP1R1C, NUAK2, CIART, MKI67, GABBR2, GPR179, RAB5IF, CLDN5, CABP4, PTGDR2, TPBGL, IER2, HDAC9, KIAA1217, TACR3, DNAH3, UCP3, DNAH12, HLA-DQB2, APBA1, NFIL3, FGF12, ISL2, ADAMTS1, APLN, BBC3, P2RX3, TRPV3, VGLL3, TFRC, CITED2, KLHL29, PAQR9, ATP13A5, TENT5C, NQO2, MT1B, PLLP, CRYBB3, LOC400499, GSTT2B, TENT5B, SLC35F3, MRPL34, FOXL1, GASK1B, GADD45A, MISFA, SERPINA5, BBS1, ATP10D, SETD9, LMTK2, CPTP, HMOX1, CEBPB, PERM1, DUSP7, ADM, PLN, CRAMP1, SKAP2, CCN3, TNNI3, CTNND2, SLC45A4, LOC124902694, TDRD12, GGT7, ENDOG, HECW2, PER3, PDE4A, FAM43B, USP9Y, PMEL, HECW1, PRR7, MIA2, FOS, ARX, KDM5D, GADD45G, FRMPD1, CLHC1, LOC102724159, AGAP9, ARRDC4, GEM, KCND3, RPS6KL1, BCL3, KRT80, PLEKHF1, SEMA3B, LGI1, IL20RA, MRPL15, PDP1, SLC16A9, SLC6A6, GDF10, BMP3, DOP1B, PER1, KLF9, ATP23, LOC102724428, PRTG, RAB42, EPHB3, PMEPA1, THSD4, NNAT, IRF7, PDLIM2, NR3C2, TUSC1, DIAPH1, PPP1R1A, LAMA2, RFFL, DKK2, MAP3K21, TP63, SLC5A9, MAGEA8, PPP1R16A, NXPH4, C8orf34, KCNB1, SPAM1, SESN2, PLAU, SLC2A3, NREP, ANKEF1, OPLAH, ADORA2B, NEB, CIAO2A, C12orf75, IRX5, MAP1LC3C, GRAMD1C, LTBP2, LDAF1, OLIG1, VIPR2, BMF, FMN1, CNGA1, PDZRN3, DLGAP5, CTDSPL, ASB15, SYN1, ABCA1, RET, AMPD3, PLK2, BICRA, BMAL1, LYPD5, SH2D2A, UCP2, SCN1A, ACSS1, ERAP2, TMEM266, ADAMTS17, CFAP46, HSPA2, SFRP4, NIPAL1, MASP1, PDK4, VSTM2L, RAB10, FAM124B, MYL3, NR4A2, SEC14L5, ADAMTS4, TRMT9B, TBX3, ARG2

Column: mmc20.xls-Sheet0-2000-2021_QIAGEN_All_rights_reserved
Caption: Supplemental Data 100
Genes (22): GMFB, CREM, CREG1, TAS1R3, ERG, EMCN, TP53, CEBPA, ARHGAP28, KLF13, PKNOX1, NFKB2, OTX1, TFAP2B, TEF, GPR19, PSTPIP2, CITED4, PADI1, CD7, G0S2, PREX2

Column: mmc20.xls-Sheet0-Unnamed_3; mmc78.xlsx-Pseudosilent-Motif_1; mmc80.xlsx-Sheet1-Motif_1
Caption: Supplemental Data 100
Genes (8): ERG, PKNOX1, KLF13, TFAP2B, NFKB2, OTX1, TEF, CEBPA

Column: mmc22.xls-Sheet0-2000-2021_QIAGEN_All_rights_reserved
Caption: Supplemental Data 102
Genes (26): KLF7, ETV5, E2F3, MEF2B, JDP2, BRD2, BDNF, TNF, LY6D, NCAM2, TOX, SELENOP, VSIR, ZBED1, MZB1, CD8B, EMP2, TCFL5, KRT23, LHX2, GSX1, JUN, TCF3, ANKRD2, IL1B, HSPA13

Column: mmc22.xls-Sheet0-Unnamed_3; mmc78.xlsx-Persistent-Motif_1; mmc82.xlsx-Sheet1-Motif_1
Caption: Supplemental Data 102
Genes (7): JDP2, TCF3, ZBED1, E2F3, LHX2, GSX1, ETV5
